Paper: PMC5090172
Source: Rummagene, which extracts columns of genes from supplementary tables. Genes are given as human symbols even where the study used another organism, and not in the table's order.

Column: v1.xml-Table_III-Symbol
Genes (32): CCNA2, PHIP, HMGB1, NQO1, EIF4A2, TNIP1, NUCKS1, HILPDA, PFKFB3, TSSC4, HNRNPA2B1, CCDC167, SNX11, INHBE, MVB12A, MT1F, DPY30, DEDD2, GNG10, DDX1, NSMCE4A, RPL7L1, TFPT, MICA, BARD1, WDR75, MT1E, KCTD3, RPS2, PIGY, IFTAP, MT1X
